Paper: PMC5439231
Gene lists read by software from the paper's tables and supplementary files (Rummagene). Names were converted to human gene symbols, whatever the organism studied; row order is not kept.

Column: 12974_2017_Article_856.nxml--Unnamed_0
Genes (46): BDNF, BMAL1, CCR2, CD163, CD200, CD200R1, CD68, CD86, CNP, CSF1, CSF1R, CX3CL1, CX3CR1, CYBB, DCX, EGR1, FADD, GFAP, HMGB1, ICAM2, IL10, IL1RN, IL34, IL4, IL6, JUN, MAP2, MBP, MMP9, MRC1, MT-CO2, NGF, NLRP3, NPY, PTPRC, SLC6A3, TLR2, TLR3, TLR4, TLR7, TNFRSF10B, TNFRSF1A, TNFRSF1B, TNFRSF25, TNFSF10, TNFSF15
